Gene lists read by software from the paper's tables and supplementary files (Rummagene). Names were converted to human gene symbols, whatever the organism studied; row order is not kept.

Genes (9): CELF1, CPEB4, IGF2BP1, MEX3C, PCBP2, PSPC1, QKI, RBMS1, ZFP36
Column: ijms-27-00756.nxml-Table_1-RBP_Name

Paper: PMC12840790
